Paper: PMC5342006
Gene lists read by software from the paper's tables and supplementary files (Rummagene). Names were converted to human gene symbols, whatever the organism studied; row order is not kept.

Column: oncotarget-07-73664.nxml--Tumor_dependent_pairs
Caption: (down, down) patterns, where up and down denoting up- and down-regulation with the cutoff **1**  The initial panel of candidate tumor dependent pairs for lung adenocarcinoma (LADC), with fractions of the four differentially expressed patterns by the threshold 1.5-fold, screened from 668 collected synthetic lethal (SL) gene pairsGene 2RAD54BPARP1POLBWNT5ASGK2AURKBPAK3SLEGFRbSLEGFRcSLKRASdSLKRASe
Genes (10): ABL1, BCR, BRCA1, BRCA2, EGFR, FEN1, KRAS, MSH2, MYC, TP53

Column: oncotarget-07-73664.nxml--Fractions_of_SL_gene_pairs_computed_from_83_Asian_LADC_versus_non-cancerous_tissues_that_were_expressed_1_5-fold_or_higher
Genes (7): AURKB, PAK3, PARP1, POLB, RAD54B, SGK2, WNT5A
